Paper: PMC2999590
Gene lists read by software from the paper's tables and supplementary files (Rummagene). Names were converted to human gene symbols, whatever the organism studied; row order is not kept.

Column: 1742-5573-7-10.nxml--Variable; 1742-5573-7-10.nxml--Model
Caption: calculation of the Bayes factors are reported along with the Bayes factors in Table **3**  Model results for selected modelspackyearsNAT1NAT2CYP1A1GSTT1GSTM1CYP1B1NAT1, GSTT1NAT1, GSTM1NAT1, CYP1B1
Genes (6): NAT2 GSTM1 NAT1 CYP1B1 GSTT1 CYP1A1
